Gene lists read by software from the paper's tables and supplementary files (Rummagene). Names were converted to human gene symbols, whatever the organism studied; row order is not kept.

Genes (38): DKK2, DVL3, CSNK1A1L, TBL1X, TLE6, ROCK2, PPP3R2, PRICKLE1, NKD1, CSNK2A2, CTNND2, NKD2, SIAH1, CSNK1A1, MAP3K7, CCND1, MYC, CSNK2A1, WNT4, CER1, CSNK2B, SOX17, CSNK1E, DVL2, PORCN, RBX1, PPP3R1, EP300, RSPO4, INVS, PRICKLE2, FBXW11, WIF1, VANGL1, DKK4, PSEN1, PPP3CC, DVL1
Column: msaf310_supplementary_data.pdf-2-Gene_symbol

Genes (38): PLCB3, CAMK2G, SERPINF1, WNT8B, CAMK2A, FZD8, FZD5, AXIN1, CCND3, TBL1XR1, CSNK2A3, BTRC, NLK, WNT2, RNF43, SOST, FZD4, FZD6, AXIN2, SFRP2, WNT7B, FZD3, PLCB4, SMAD4, CAMK2B, FZD9, LGR5, SMAD3, WNT7A, CAMK2D, WNT6, WNT5A, FZD1, WNT16, CCND2, WNT3, PLCB2, CACYBP
Column: msaf310_supplementary_data.pdf-3-FRAT1

Genes (36): WNT10A, CXXC4, PRKACA, NFATC1, DAAM1, NOTUM, PRKCG, TLE7, TCF7L1, TCF7, ROR1, CTBP2, WNT9A, MAPK10, LGR4, WNT9B, FZD7, WNT11, MAPK9, WNT1, TLE1, SFRP1, RYK, WNT10B, WNT8A, CUL1, WNT2B, FRAT2, TLE2, FZD10, PRKACG, RHOA, TCF7L2, PRKACB, CTBP1, NFATC2
Column: msaf310_supplementary_data.pdf-4-CCN4

Genes (41): ROR2, FRZB, PRKCA, NFATC4, TLE4, RSPO1, RAC3, SFRP4, TP53, DAAM2, LRP5, LEF1, RAC1, RUVBL1, JUN, PPARD, PRICKLE3, PRICKLE4, FOSL1, LRP6, APC, CHD8, WNT3A, PPP3CA, CTNNBIP1, SENP2, GPC4, RSPO3, TLE3, DKK1, CREBBP, SFRP5, SKP1, RAC2, APC2, NFATC3, BAMBI, PPP3CB, PRKCB, MAPK8, TBL1Y
Column: msaf310_supplementary_data.pdf-5-CTNNB1

Genes (9): GSK3B, MMP7, ZNRF3, WNT5B, PLCB1, CBY1, RSPO2, VANGL2, FZD2
Column: msaf310_supplementary_data.pdf-6-LGR6

Genes (5): AXIN2, BTRC, BAMBI, AXIN1, APC2
Column: msaf310_supplementary_data.pdf-10-Gene_ID; msaf310_supplementary_data.pdf-10-Gene_symbol

Genes (7): CAMK2D, CAMK2A, CAMK2B, CCND1, CCND2, CCND3, CAMK2G
Column: msaf310_supplementary_data.pdf-12-ENSG00000070808; msaf310_supplementary_data.pdf-12-CAMK2A

Genes (7): CSNK1E, CREBBP, CSNK1A1L, CCND3, CHD8, CSNK2A1, CER1
Column: msaf310_supplementary_data.pdf-13-ENSG00000112576; msaf310_supplementary_data.pdf-13-CCND3

Genes (6): CXXC4, DAAM1, CTNND2, DKK1, CTNNB1, DAAM2
Column: msaf310_supplementary_data.pdf-15-ENSG00000175029; msaf310_supplementary_data.pdf-15-CTBP2

Genes (7): DVL2, FRAT1, FBXW11, FRAT2, EP300, DVL1, DKK4
Column: msaf310_supplementary_data.pdf-16-ENSG00000104371; msaf310_supplementary_data.pdf-16-DKK4

Genes (11): FZD2, GSK3B, FZD4, FZD7, FZD5, FRAT2, FZD9, FZD10, FZD3, GPC4, INVS
Column: msaf310_supplementary_data.pdf-17-ENSG00000181274; msaf310_supplementary_data.pdf-17-FRAT2

Genes (6): NFATC3, MAPK9, NFATC1, MAPK8, MAPK10, NKD1
Column: msaf310_supplementary_data.pdf-20-ENSG00000135341; msaf310_supplementary_data.pdf-20-MAP3K7

Genes (6): PLCB1, PLCB4, PLCB2, PORCN, PLCB3, PPP3CA
Column: msaf310_supplementary_data.pdf-22-ENSG00000182621; msaf310_supplementary_data.pdf-22-PLCB1

Genes (7): PRICKLE2, PRICKLE3, PPP3CB, PPP3CA, PRKACA, PRICKLE4, PPP3R2
Column: msaf310_supplementary_data.pdf-23-ENSG00000138814; msaf310_supplementary_data.pdf-23-PPP3CA

Genes (10): RAC3, RNF43, PRKCB, PSEN1, PRKACB, RAC1, RBX1, PRKACG, PRKCA, RHOA
Column: msaf310_supplementary_data.pdf-24-ENSG00000072062; msaf310_supplementary_data.pdf-24-PRKACA

Genes (9): RUVBL1, RSPO1, RNF43, NFATC1, ROR1, RSPO3, RYK, RSPO4, RSPO2
Column: msaf310_supplementary_data.pdf-25-ENSG00000108375; msaf310_supplementary_data.pdf-25-RNF43

Genes (10): SFRP5, SKP1, NFATC1, SFRP4, SMAD3, SOST, TBL1XR1, SIAH1, SFRP2, SMAD4
Column: msaf310_supplementary_data.pdf-26-ENSG00000163785; msaf310_supplementary_data.pdf-26-RYK

Genes (8): TBL1XR1, TLE2, TLE3, TLE1, TCF7L2, TBL1X, TCF7, TCF7L1
Column: msaf310_supplementary_data.pdf-27-ENSG00000177565; msaf310_supplementary_data.pdf-27-TBL1XR1

Genes (8): VANGL2, WNT10A, TLE3, TP53, TLE6, WIF1, TLE4, VANGL1
Column: msaf310_supplementary_data.pdf-28-ENSG00000140332; msaf310_supplementary_data.pdf-28-TLE3

Genes (7): WNT2, WNT1, WNT11, WNT5A, WNT16, WNT3, WNT4
Column: msaf310_supplementary_data.pdf-29-ENSG00000169884; msaf310_supplementary_data.pdf-29-WNT10B

Genes (6): WNT8A, WNT7B, WNT7A, WNT6, WNT5B, WNT5A
Column: msaf310_supplementary_data.pdf-30-ENSG00000114251; msaf310_supplementary_data.pdf-30-WNT5A

Genes (9): WNT8B, ZNRF3, CSNK2A3, LRP6, GPC4, CAMK2G, EP300, WNT9B, TLE3
Column: msaf310_supplementary_data.pdf-31-ENSG00000075290; msaf310_supplementary_data.pdf-31-WNT8B

Genes (18): CXXC4, NLK, WNT10B, WNT8A, WNT8B, CAMK2G, WNT9B, AXIN1, DKK1, TLE4, SFRP2, LRP6, PPP3R2, LRP5, CSNK2A3, CTNND2, FZD7, INVS
Column: msaf310_supplementary_data.pdf-32-ENSG00000076716; msaf310_supplementary_data.pdf-32-GPC4

Genes (20): PRKACA, WNT3, DAAM1, GPC4, LGR5, NLK, WNT10B, WNT10A, TCF7L1, PORCN, LEF1, CCND3, PPP3CB, CSNK2A1, AXIN2, WNT1, FZD2, TCF7L2, ROR1, ZNRF3
Column: msaf310_supplementary_data.pdf-33-ENSG00000139292; msaf310_supplementary_data.pdf-33-LGR5

Genes (17): CTBP2, NLK, CAMK2D, WNT9B, DKK4, ROR1, PRKCB, LGR5, WNT11, RHOA, NFATC3, SFRP2, FZD7, RNF43, TBL1XR1, WNT10B, CTNNB1
Column: msaf310_supplementary_data.pdf-34-ENSG00000169884; msaf310_supplementary_data.pdf-34-WNT10B

Genes (19): WNT10B, DKK4, EP300, DAAM2, PRKCB, FZD5, CAMK2G, ROR1, GSK3B, SFRP2, CAMK2A, WNT8B, RSPO1, WNT16, BTRC, LEF1, PRKACA, CSNK2B, CCND2
Column: msaf310_supplementary_data.pdf-35-ENSG00000076716; msaf310_supplementary_data.pdf-35-GPC4

Genes (18): CSNK2A3, CACYBP, GPC4, SKP1, RSPO3, PRKCB, RSPO4, WNT10A, PRICKLE2, CSNK2B, CAMK2B, DKK4, RYK, ROCK2, PLCB2, TLE4, LRP5, VANGL1
Column: msaf310_supplementary_data.pdf-36-ENSG00000107758; msaf310_supplementary_data.pdf-36-PPP3CB

Genes (20): LRP5, CAMK2G, PLCB3, WNT10B, TLE3, WNT9B, NKD1, TBL1XR1, SMAD3, PRICKLE4, CTBP1, GPC4, CSNK2B, CCND1, PLCB2, DAAM2, CHD8, CCND3, DAAM1, WNT8A
Column: msaf310_supplementary_data.pdf-37-ENSG00000100592; msaf310_supplementary_data.pdf-37-DAAM1

Genes (16): WNT8A, NFATC3, PRKCA, CSNK2A2, CTNNB1, SFRP2, ROR1, TBL1XR1, WNT9B, GPC4, PRKCB, FRAT2, DAAM1, SKP1, NLK, CCND3
Column: msaf310_supplementary_data.pdf-38-ENSG00000107984; msaf310_supplementary_data.pdf-38-DKK1

Genes (18): WNT7A, WNT7B, WNT10B, RSPO4, DVL1, DKK4, SKP1, WNT9B, APC2, RSPO2, PRKCB, RAC3, TCF7L2, GPC4, CAMK2A, PLCB3, CACYBP, WNT1
Column: msaf310_supplementary_data.pdf-39-ENSG00000110092; msaf310_supplementary_data.pdf-39-CCND1

Genes (19): FZD5, WNT7A, TCF7L1, DAAM2, PRKCA, ROR1, PPP3R2, NLK, WNT3, TBL1XR1, WNT8B, AXIN2, WNT10A, CCND1, GPC4, VANGL2, CACYBP, CSNK2B, LGR5
Column: msaf310_supplementary_data.pdf-40-ENSG00000145423; msaf310_supplementary_data.pdf-40-SFRP2

Genes (18): PRKACB, CER1, RSPO2, RHOA, PRKCB, RYK, DAAM1, RAC3, PRICKLE3, INVS, CTBP2, CSNK2B, PLCB4, WNT10B, EP300, CAMK2B, PPP3CA, CAMK2G
Column: msaf310_supplementary_data.pdf-41-ENSG00000169750; msaf310_supplementary_data.pdf-41-RAC3

Genes (19): SIAH1, PLCB1, WNT10B, SERPINF1, PRKCB, WNT7B, RBX1, CSNK2A1, SFRP2, CCND1, MAPK8, CTNND2, WNT10A, CSNK2B, RSPO4, TLE3, CAMK2A, PPP3CA, WNT8B
Column: msaf310_supplementary_data.pdf-42-ENSG00000181274; msaf310_supplementary_data.pdf-42-FRAT2

Genes (20): TLE3, WNT10B, LGR5, WNT9B, PPP3R2, CSNK2B, DAAM1, LEF1, ROR1, RBX1, NLK, TBL1XR1, PPP3CA, PRKCA, TLE4, FRAT2, CAMK2D, CAMK2A, SFRP2, GPC4
Column: msaf310_supplementary_data.pdf-43-ENSG00000175792; msaf310_supplementary_data.pdf-43-RUVBL1

Genes (21): CAMK2D, TCF7L1, PRKCB, PPP3R2, TLE3, EP300, GPC4, VANGL2, WNT2, CCND3, RBX1, MAPK10, SFRP2, LEF1, SMAD4, WNT10A, WNT8A, NLK, PRKCA, CSNK2B, CAMK2A
Column: msaf310_supplementary_data.pdf-44-ENSG00000100387; msaf310_supplementary_data.pdf-44-RBX1

Genes (20): WNT8B, PLCB3, PRKCB, NFATC3, WNT10B, RBX1, PRICKLE4, PPP3CB, RAC3, WNT10A, CSNK2B, CAMK2A, TLE3, TCF7, AXIN1, BTRC, FRAT2, WNT9B, NLK, LGR5
Column: msaf310_supplementary_data.pdf-45-ENSG00000116161; msaf310_supplementary_data.pdf-45-CACYBP

Genes (19): CCND3, CSNK2B, FRAT2, TLE3, AXIN1, WNT10B, LEF1, CAMK2A, BTRC, CAMK2B, WNT8B, GPC4, PPP3CB, NFATC3, MAP3K7, CAMK2G, SENP2, CER1, PPP3R2
Column: msaf310_supplementary_data.pdf-46-ENSG00000075290; msaf310_supplementary_data.pdf-46-WNT8B

Genes (15): DAAM1, RAC3, CAMK2G, WNT10B, CTNND2, WNT8B, EP300, RBX1, PPP3CB, CSNK2A2, PRKACB, WNT9B, CSNK2A3, PLCB3, WNT8A
Column: msaf310_supplementary_data.pdf-47-ENSG00000204435; msaf310_supplementary_data.pdf-47-CSNK2B

Genes (29): PRKACA, AXIN1, VANGL1, PRKCA, FZD6, SOST, NFATC1, SFRP5, PLCB3, FZD7, EP300, PLCB1, WNT9A, TBL1XR1, LRP5, FZD10, WNT9B, PRICKLE4, DVL1, WNT10B, TCF7, PRKCG, SOX17, PRKACB, SIAH1, CSNK2A2, GPC4, WNT6, CAMK2A
Column: msaf310_supplementary_data.pdf-48-Gene

Genes (18): CCND1, NKD2, SFRP4, WNT5A, APC, LGR6, JUN, SMAD3, WNT8B, MAPK10, TCF7L2, RUVBL1, PPP3R1, TLE3, CREBBP, CAMK2B, TP53, CSNK2B
Column: msaf310_supplementary_data.pdf-49-MAP3K7

Genes (38): PRKCG, SOST, CSNK2A2, CSNK1A1, PRKCA, SFRP5, SOX17, PLCB3, APC, PPP3R1, FZD7, TCF7, TLE3, SIAH1, TBL1XR1, DAAM1, CAMK2A, WNT9A, WNT10B, CAMK2G, MAPK10, JUN, FZD6, FZD10, PRKACA, CAMK2B, GPC4, EP300, DVL3, PLCB4, WNT6, MAP3K7, WNT9B, NFATC1, LRP5, PRKACB, VANGL1, DVL1
Column: msaf310_supplementary_data.pdf-50-Gene

Genes (14): ROR1, CXXC4, PPP3CC, ROR2, MAPK9, WNT11, RBX1, SKP1, PRICKLE4, MYC, NLK, TCF7L1, TCF7L2, NFATC2
Column: msaf310_supplementary_data.pdf-51-CCND1

Genes (8): TBL1XR1, WNT9B, WNT6, TCF7, SFRP5, PRKACA, WNT9A, SIAH1
Column: msaf310_supplementary_data.pdf-52-Gene

Genes (8): DVL1, WNT10B, LRP5, FZD10, SOST, CAMK2A, CSNK2A2, PRKACB
Column: msaf310_supplementary_data.pdf-53-FZD7

Genes (9): GPC4, SOX17, PLCB3, PPP3R1, FZD6, PRKCA, TCF7L2, JUN, NFATC1
Column: msaf310_supplementary_data.pdf-54-PRKCG

Paper: PMC12684726
